Paper: PMC8483736
Source: Rummagene, which extracts columns of genes from supplementary tables. Genes are given as human symbols even where the study used another organism, and not in the table's order.

Column: elife-68930-fig4-data1.xlsx-Figure_4B-Unnamed_0
Caption: Source data for Figure 4B, C, E and F.Differentially expressed genes in Prmt5-deficient granulosa cells
Genes (5): NR5A1, WDR77, WT1, FOXL2, CYP11A1
